Source: Rummagene, which extracts columns of genes from supplementary tables. Genes are given as human symbols even where the study used another organism, and not in the table's order.

Genes (674): ABAT, ABCC4, ABTB1, ACHE, ACP5, ACTA2, ACTR3C, ADAMTS10, ADGRE5, ADGRG1, ADORA2A, ADORA2B, ADRB2, AFAP1L2, AK4, AK6, AKIP1, AKT3, ALDH1B1, ALDH7A1, ALYREF, AMIGO2, ANKRD13D, ANKRD24, ANKRD39, ANO8, ANXA2R, ANXA6, APOBEC3D, APOBR, APOL4, APOO, AQP9, ARAP3, ARC, ARHGAP11A, ARHGEF28, ARK2C, ARL4A, ARMC5, ARMCX2, ARSB, ASCL2, ASNS, ASTL, ATAD3C, ATG9B, ATP6V1G2, ATPSCKMT, B4GALNT1, B4GALT5, BACE2, BAIAP2, BBS5, BCCIP, BCS1L, BLNK, BRIP1, BTN3A1, BUB1, BUB1B, BZW2, C13orf46, C1QTNF4, C3orf52, C5, C5AR1, CACNA1A, CACNA2D2, CALML4, CAMK2N1, CAPS2, CARD8, CARD9, CBX2, CCDC107, CCDC154, CCDC62, CCDC71L, CCL4L2, CCL7, CCNJ, CCR6, CCR8, CCR9, CD109, CD27, CD300LF, CD33, CD52, CD69, CD79B, CD8B, CD99, CDC42BPB, CDCA5, CDH24, CDHR2, CDK1, CDK2AP1, CDKN1C, CDS1, CEACAM1, CENPE, CENPM, CENPV, CEP68, CFAP298-TCP10L, CHDH, CHI3L1, CHN2, CILP, CISH, CITED2, CKS2, CLEC2B, CLEC5A, CLIC3, CLNK, CMTM8, CNIH2, CNKSR3, CNTF, COBLL1, COL5A2, COL9A2, COPRS, CPNE9, CREBL2, CREBRF, CRIP1, CRYBG2, CST3, CST7, CTSW, CXCL8, CYB5A, CYBA, CYC1, CYP4V2, DAB2, DACT1, DAGLA, DBNDD2, DCAF13, DCUN1D5, DDR2, DDX60, DENND4A, DIP2C, DISC1, DISP2, DIXDC1, DLG3, DLG5, DMPK, DMTN, DNAH17, DNAJC4, DOT1L, DTHD1, DTWD2, DTX4, DYNLT2B, ECHDC3, EDAR, EDC3, EDN1, EEF2KMT, EEPD1, EFHC2, EIF3CL, EIF5AL1, EOMES, EPB41L2, EPS8L1, ERAL1, ERI2, ESM1, ETS2, EVI5, EYS, F2RL1, FAM111A, FAM117A, FAM241A, FAM78A, FAM89B, FANCC, FANCG, FANCI, FARP1, FAS, FASLG, FASN, FBLN5, FBP1, FBXL6, FBXO6, FCGR2C, FCGR3A, FCHO2, FERMT2, FGD2, FGF17, FKRP, FLRT2, FLT1, FMN1, FOXD2, FRMD6, FRRS1, FUCA1, FZD1, FZD6, G0S2, GALNT8, GBP5, GDAP1, GDF7, GFI1, GINS4, GLIPR1, GMFB, GNAI1, GNPNAT1, GOLIM4, GPC1, GPER1, GPR150, GPR153, GPR34, GPR55, GPR82, GPR84, GPRASP2, GPSM3, GREB1, GRHL1, GRIK5, GSDME, GTF3C6, GZMK, H1-2, H1-3, H2AC18, H2AC20, H2BC11, H2BC18, H2BC5, H2BC9, H3C10, H4C15, H4C2, H4C3, HAPLN3, HAVCR1, HBEGF, HBS1L, HDAC9, HDX, HEATR4, HERPUD2, HES7, HFE, HIVEP3, HK3, HLA-DPB1, HLA-G, HMGCS1, HOOK1, HOXB3, HRH4, HROB, HSD17B10, HSPB1, HSPH1, HTR2B, HVCN1, ICA1, ICA1L, IDO1, IDUA, IER5L, IFI30, IFI44, IFRD1, IFTAP, IGFLR1, IGSF22, IL19, IL1A, IL1B, IL1R2, IL20, IL22, IL24, IL32, INPP1, IRF1, ISG20, ISOC2, ITGA10, ITIH4, JADE3, JARID2, JUP, KBTBD8, KCNH2, KCNJ1, KCNQ5, KCTD1, KCTD12, KIAA0825, KIAA0930, KIAA1671, KIF22, KLF5, KLHDC7B, KLHL13, KLHL15, KLHL24, KLHL32, KLRB1, KRT72, KRT8, LAG3, LANCL2, LCA5L, LCLAT1, LENG9, LEPROTL1, LGI4, LGMN, LIG4, LILRA6, LILRB2, LILRB3, LMTK3, LNX1, LRPPRC, LRRC20, LRRC25, LRRC46, LRTM3, LST1, LYRM4, MACC1, MACROH2A2, MAD1L1, MAGED1, MAGI2, MAMDC4, MAP10, MAP1LC3B2, MAP3K15, MAP3K21, MAP3K8, MAPK10, MARCHF3, MARVELD2, MBOAT7, MCF2L2, ME3, MECR, MED12L, MELK, MEOX1, MET, MGP, MINAR1, MITF, MIX23, MMP19, MMRN2, MNAT1, MOK, MORN2, MPDU1, MRAS, MRPL13, MRPL51, MRPS23, MRPS24, MRPS35, MS4A6A, MUC12, MUC20, MUC4, MUC5B, MXI1, MYLK, MYO10, NARF, NBN, NCEH1, NCMAP, NEFM, NEK3, NETO2, NFAM1, NFASC, NFKBIE, NIPAL1, NIPSNAP3A, NOL6, NOXA1, NPM2, NPTXR, NQO1, NR1D2, NR4A2, NRAS, NRIP1, NRP2, NSDHL, NTN5, NTNG2, NUP188, NUTM1, NXN, OAF, OR10G2, OR7C1, ORAI3, OSGIN1, OSMR, OTOF, PABPC1, PACS1, PACS2, PALM3, PAM, PANK1, PAPLN, PAQR4, PATL2, PBX1, PCSK4, PDLIM1, PDLIM7, PDSS1, PEX10, PGBD4, PHACTR1, PHEX, PHLPP1, PID1, PINLYP, PKD1L2, PKD2L2, PLA2G4B, PLAC8, PLAC9, PLAU, PLAUR, PLCG2, PLEKHG5, PLOD1, PLPPR3, PLXDC2, PMP22, PNMA3, PNPLA4, POMC, POTEE, PPAN, PPAT, PPEF2, PPFIA4, PPIAP40, PPP1R13L, PPP1R3F, PPP2R5C, PPRC1, PREX1, PRKAR1B, PRKCE, PRKN, PRMT5, PRMT6, PROK2, PROSER2, PRR11, PRR29, PRR36, PRRG4, PRRT2, PRSS16, PSMB5, PSME2, PSRC1, PTGDR, PTGDR2, PTGS2, PTPRM, PXN, PYROXD2, QTRT1, QTRT2, RAB27B, RAB37, RASGEF1A, RASGEF1B, RBMS3, RCL1, RDH10, REEP4, REM2, RGS3, RHD, RHEBL1, RIPK4, RNGTT, RNLS, RORC, RPP25, RTP4, S1PR5, SAMD9L, SARNP, SCARB1, SCARF1, SCFD2, SDK2, SEC11C, SELPLG, SEPTIN9, SERINC2, SETMAR, SFXN3, SGCE, SGK2, SGSM1, SH2D1B, SH3PXD2B, SHD, SHISA2, SHISA8, SIAH2, SIK1, SIT1, SLC11A1, SLC37A2, SLC49A3, SLC4A4, SLC4A8, SLC5A11, SLC5A2, SLC5A6, SLC68A1, SLC9A9, SLC9B2, SLFN13, SMAD5, SMARCA1, SMIM10L2A, SMIM23, SMPD3, SNTA1, SNX11, SNX24, SOCS6, SPEF2, SPIN4, SPP1, SPR, SPRED2, SRGAP1, SRGN, STING1, STIP1, STK31, STOML2, SULT2B1, SUSD1, SUSD4, SV2C, SYTL1, TAS2R4, TAS2R5, TBX21, TDRD6, TEAD1, TEX14, TEX52, TGM2, THEM6, TIMM10, TIMM21, TIMM23, TIPIN, TLCD2, TLDC2, TLE1, TLR3, TLR4, TMC6, TMCC3, TMEM107, TMEM132A, TMEM139, TMEM156, TMEM169, TMEM176A, TMEM176B, TMEM208, TMEM229B, TMEM255A, TMEM269, TMEM38A, TMEM63A, TMEM67, TMEM86A, TMIGD2, TMX4, TNFSF15, TOGARAM2, TPCN2, TRANK1, TRIM17, TRIM74, TRIP10, TRO, TRPV6, TRUB1, TSPYL5, TTBK1, TTYH3, TUBB2A, TUFM, TXLNB, TXNRD3, TYW3, UBA5, UBB, UMPS, VASH1, VAV2, VWA7, WARS2, WBP2NL, WNK3, WTIP, XG, YAP1, YIF1A, ZCCHC18, ZDHHC14, ZFP36L1, ZNF154, ZNF202, ZNF222, ZNF229, ZNF239, ZNF268, ZNF285, ZNF347, ZNF37A, ZNF416, ZNF442, ZNF467, ZNF469, ZNF485, ZNF541, ZNF572, ZNF613, ZNF614, ZNF629, ZNF667, ZNF677, ZNF711, ZNF724, ZNHIT6
Column: 41467_2024_54605_MOESM3_ESM.xlsx-Tabelle1-MV_CD154_vs_Unstim_unique_DEGs

Genes (661): ACHE, ACRBP, ACSF3, ACSL1, ADAMDEC1, ADAMTS10, ADAMTSL5, ADCY3, ADGRB1, ADM, ADPRH, ADTRP, AFAP1L2, AIRE, AKAP12, AKR1C4, ALDH7A1, ALOX5, AMD1, AMOT, ANKEF1, ANKRD24, ANKRD34A, ANKRD39, ANO8, ANXA2R, APC2, APOBEC3D, APOL4, APOLD1, ARAP3, ARHGAP24, ARHGAP9, ARHGEF28, ARMC9, ARMCX1, ARRDC4, ASB13, ASB2, ATF5, ATP5MC1, ATP6V0E2, ATP6V1G2, ATP8B4, AZIN2, B3GNT5, BACE1, BAD, BAG2, BATF, BATF3, BCL11A, BCL7A, BICRAL, BLNK, BLOC1S1, BMF, BRIP1, BRME1, BTBD19, BTD, BTN3A1, BUB1, BZW1, BZW2, C13orf46, C3orf52, C5, CA11, CACNA1A, CACNA2D2, CBX2, CCDC107, CCDC180, CCDC184, CCDC28A, CCL2, CCL4L2, CCND1, CCR10, CCR9, CCT3, CCT5, CD19, CD244, CD40, CD69, CD72, CD79A, CD82, CD8B, CD99, CDC14B, CDC42EP4, CDH24, CDH4, CDHR2, CDK1, CDKL2, CENPM, CENPN, CEP128, CEP41, CEP68, CHAD, CHDH, CHML, CHN2, CHST14, CHST15, CILP, CIT, CLEC11A, CLEC7A, CNN2, CNTNAP1, COBLL1, COL27A1, COL5A1, COMMD1, CORO1C, COX14, CPLANE2, CPQ, CPTP, CRACDL, CREB3L4, CRYL1, CSF2RA, CSNK1G3, CTNNAL1, CTNNBIP1, CTNND1, CXCL8, CYB5R5, CYP1A1, CYP27B1, CYP2D6, CYP4F12, CYP4F22, CYP4V2, CYRIA, DAB2, DACT1, DCAF13, DDHD1, DDIT4, DDX10, DDX47, DENND10, DGAT2, DGLUCY, DIP2C, DISP2, DIXDC1, DLGAP3, DMKN, DMWD, DMXL2, DNAH8, DNAJB1, DNAJB13, DNAJB4, DNAJB5, DNAJC2, DNAJC25, DNHD1, DNMT3B, DOCK4, DPPA4, DRAM1, E2F2, ECE1, EDA2R, EDN1, EEF1AKMT3, EFHC2, EFNA1, EGR3, EIF3J, ENDOG, EOMES, EPCIP, EPHB4, EPHX1, EREG, ESM1, EYS, F2RL1, FAM131C, FAM89B, FAS, FBXO25, FCER1G, FCGR2A, FCGR2B, FCGR2C, FCGR3A, FES, FGD2, FGF17, FILIP1L, FLI1, FLRT2, FLT1, FMN1, FRMD4A, FRMD6, FSBP, FUT2, FZD1, GAB1, GABPB1, GAL3ST1, GALNT3, GALNT8, GATA3, GBA1, GBE1, GCM1, GCNT4, GCSH, GDF7, GEN1, GFI1, GGACT, GIPR, GJC1, GLIPR2, GLMP, GNLY, GPNMB, GPR157, GPR161, GPR25, GPRIN1, GREB1, GRIK5, GTF2H3, GTF2IRD1, GTSF1, GZMB, GZMK, H2AC18, H2AC20, H2AC25, H2BC10, H2BC18, H2BC26, H3C13, H4C15, H4C3, HCN2, HDAC10, HDX, HEATR9, HECTD2, HES7, HEXD, HHAT, HILPDA, HK3, HLA-DQA1, HMGB3, HMGCS1, HMOX1, HOOK1, HSD11B1L, HSD17B12, HSD17B6, HSP90AA1, HSPA12A, HSPA1B, HSPA9, HVCN1, ICA1L, IL13RA1, IL17RE, IL1R2, IRS2, ISG15, ITGA10, ITGA3, ITGB1, ITGB7, ITIH4, ITM2C, KANK3, KATNAL1, KATNBL1, KCNB1, KCNH3, KCNH4, KCNT1, KHK, KIAA0040, KIAA0825, KIAA1671, KIF11, KIF23, KIF26A, KIF3C, KIFC2, KLB, KLF5, KLK1, KYNU, LAMA2, LAMA5, LAP3, LAT, LCA5, LDOC1, LGALS3BP, LGALS4, LIG4, LILRB1, LINGO3, LLGL2, LMNB2, LMO4, LPAR3, LPP, LRFN1, LRP5, LRRC46, LRRK2, LRTM3, LTB, LTC4S, LZTS1, MACC1, MACIR, MAD1L1, MAGI3, MAGOH, MANEAL, MAP1LC3A, MAP3K15, MAP3K6, MAPK7, MAPT, MARCHF8, MARCKS, MARVELD2, MBOAT4, MC1R, MCF2L, MDK, MEF2C, MELTF, MEOX1, METRNL, MEX3D, MGLL, MICU3, MLANA, MMP14, MOCS1, MOK, MORN2, MPPED2, MPST, MRPL10, MRPS24, MS4A14, MS4A6A, MTHFD2, MTHFD2L, MUC12, MXRA7, MYADM, MYLK, NADSYN1, NAGS, NBEA, NCALD, NCDN, NCF1, NDC80, NDUFB10, NETO2, NHERF2, NHLRC4, NHP2, NIFK, NIPAL1, NMB, NMUR1, NOC3L, NOD2, NOL3, NPDC1, NPIPB2, NPM2, NRCAM, NT5DC3, NTAN1, NTN5, NUS1, NWD1, NXN, OAS3, ODAD1, OLR1, OTOF, P2RX5, P4HA2, PACS1, PACSIN1, PACSIN3, PAK6, PAQR4, PARK7, PATL2, PAX5, PBX1, PBX4, PDGFD, PDXP, PDZD2, PFDN4, PGLS, PGP, PHETA1, PHEX, PHLPP1, PIANP, PIGW, PIGZ, PINK1, PKD1L2, PKD2, PLAC8, PLAT, PLEKHN1, PLP2, PLXNB2, PNPLA4, POLR1F, POLR3B, POP1, PPAT, PPEF2, PPM1L, PPP1R3D, PPP1R3F, PRAF2, PRDX4, PRELID2, PREX1, PROK2, PRR11, PRR36, PSMA6, PSRC1, PTGR3, PTRHD1, PVRIG, PWWP2B, PYCARD, PZP, QPRT, QRICH2, RAB24, RAB27B, RAB31, RAB36, RAB37, RAB3IL1, RAN, RASSF6, RBM47, RDM1, RELL1, REM2, RETREG2, RGMB, RHBDL1, RHD, RIGI, RIMBP3, RNF144B, RNF175, RNF207, RNF208, RNF215, RNFT2, RORC, RPL17, RPL36A, RPL6, RPP40, RRP12, RUBCNL, RYR1, S100A9, SALL2, SCARB1, SCD5, SCFD2, SDK1, SELENOI, SEMA4A, SEMA4B, SEPTIN4, SERPINB2, SERTAD2, SGK2, SH3TC1, SHISA8, SIAH2, SLAMF6, SLC11A1, SLC12A7, SLC25A42, SLC26A1, SLC29A3, SLC29A4, SLC2A4RG, SLC33A2, SLC39A14, SLC6A6, SLC6A9, SLC7A7, SLC8A1, SLFN12L, SLIT1, SMAD5, SMC5, SMIM10L2A, SMIM15, SMIM23, SMN2, SNRPE, SNX10, SOCS2, SORT1, SPACA9, SPATA25, SPEG, SPIN4, SPRED2, SRGN, SSTR2, ST14, STAB1, STK38, STON1, SULF2, SUMO4, SUSD4, SYNE3, SYNPO2, TAS2R5, TBC1D5, TBC1D9, TBX21, TCEA2, TEAD1, TEX14, TEX52, TFAP2E, TGFB1, THAP11, THAP8, THEM4, TIGD5, TIMM8A, TLE1, TLE5, TLR2, TLR8, TM7SF2, TMA16, TMC4, TMCC2, TMEM121, TMEM169, TMEM178B, TMEM200A, TMEM255A, TMEM44, TMEM97, TMX4, TNFAIP2, TNFAIP3, TNFAIP8, TNFRSF12A, TNFRSF13C, TNIP3, TNNC1, TOMM5, TPP1, TPRG1L, TRAIP, TRAPPC6A, TRIAP1, TRIB1, TRIM2, TRIM47, TRIM62, TRIM7, TRIM74, TRIP10, TRPC3, TRPM2, TRPV2, TRPV3, TRPV6, TSC22D3, TSHZ1, TSHZ3, TSSK6, TTBK1, TTLL7, TUBA3D, TUBB6, TWNK, TYRO3, TYROBP, UBAP1L, UBQLNL, UCP2, UGGT2, UNC5CL, UNC93B1, URB2, USP6NL, VCAN, VMP1, VWCE, WDR17, WEE1, WNT1, WNT10B, WNT4, XCL2, XG, XIRP1, XYLT1, YAP1, ZBTB4, ZBTB46, ZBTB47, ZCCHC18, ZDHHC14, ZFP36L1, ZNF285, ZNF296, ZNF319, ZNF33B, ZNF358, ZNF396, ZNF518A, ZNF541, ZNF575, ZNF662, ZNF711, ZNF724, ZSWIM5
Column: 41467_2024_54605_MOESM3_ESM.xlsx-Tabelle1-MV_CD154_vs_MV_CD154-_unique_DEGs

Genes (659): ABCC4, ABHD14B, ABTB1, ACACB, ACHE, ACOXL, ACP5, ACSL4, ACSL6, ACTA2, ACTR3C, ADA2, ADAP1, ADAP2, ADGRB2, ADGRG5, ADM2, ADORA2A, ADRB2, AFAP1L2, AGAP1, AIRE, AK4, AK6, ALDH3B1, ALG5, ALG8, ALKBH2, ALYREF, AMIGO2, ANGPT2, ANKRD13B, ANKRD22, ANKRD24, ANKRD39, ANKZF1, ANO8, ANXA2R, ANXA6, AOAH, APOBEC3G, ARC, AREG, ARHGAP24, ARHGEF10L, ARHGEF19, ARMC5, ASCL2, ATP8B4, ATPSCKMT, ATXN7, AXL, B3GAT1, B3GAT2, B4GALNT1, BAIAP2, BATF2, BCCIP, BCL11B, BCL2L11, BCS1L, BEGAIN, BHLHE41, BLNK, BOLA2B, BRSK1, BTD, BTN3A1, C5, CA12, CA6, CABLES1, CACNA1A, CACNB4, CARD8, CARD9, CASZ1, CATSPERB, CBFA2T3, CCDC107, CCDC71L, CCL4, CCNI2, CCNJ, CCR9, CCT7, CD109, CD151, CD248, CD300C, CD300LF, CD33, CD58, CD72, CD74, CD79B, CDC42BPB, CDC50B, CDCP1, CDH26, CDHR3, CDK1, CDK4, CDKN1A, CDT1, CENPN, CENPV, CEP68, CES1, CFAP298-TCP10L, CHI3L1, CHRNA10, CHSY1, CKS2, CLCF1, CLEC4E, CLEC7A, CMSS1, CMTM8, CNIH2, CNTF, CNTN2, COA7, COBLL1, COL9A2, COLQ, COPZ2, CPT1C, CRADD, CSF2RA, CST3, CXCL1, CXCL10, CXCL2, CXCL3, CXCL5, CXCL9, CYBA, CYP1A1, CYP2A6, CYP2E1, DAGLA, DBNDD2, DCAF4, DCAF4L1, DDHD1, DDR2, DENND4A, DGAT2, DHX37, DIXDC1, DLG5, DNAH8, DNAJC4, DNMT3B, DRC9, DSE, DTD2, DYNLT2B, EARS2, ECHDC3, EDA, EDAR, EDN1, EEF1AKMT4, EEF1E1, EEF2KMT, EEPD1, EFNA1, EIF2B3, EIF3CL, EMILIN2, EML6, ENTPD1, EOMES, EPB41L2, EPHX2, ESR2, ESRRA, ETFA, EVI5, EXOSC4, F12, FAHD2B, FAM167A, FAM20A, FAM20C, FAM241A, FAM89B, FANCC, FAS, FBLN5, FBP1, FBXO6, FCER2, FCGR2B, FCGR2C, FCGR3A, FCN1, FCRL2, FGF17, FGFR1, FKBP14, FKBP1C, FKBP4, FKRP, FLI1, FLRT2, FLT1, FOXJ1, FRMD4A, FRMD6, FZD1, FZD6, GAB2, GABARAP, GABPB1, GALNT8, GAS2L1, GBP5, GCK, GCM1, GCNA, GCNT2, GDAP1, GDAP1L1, GINS4, GJB2, GJC1, GKAP1, GLIS3, GLRX, GMFB, GMPR, GNAO1, GNLY, GPER1, GPR152, GPR153, GPR19, GPR55, GPRIN3, GREB1, GRPEL1, GRWD1, GSN, GSPT2, GTF2H5, GTF3C6, GYPC, GZMA, GZMH, H1-2, H2AC11, H2BC11, H2BC18, H4C15, H4C3, HERPUD2, HK3, HLA-DRB1, HNMT, HOXB3, HOXB4, HROB, HSD11B2, HSD17B10, HSPB1, HSPH1, HTR2B, HVCN1, ICA1L, IDO1, IDUA, IFI30, IFTAP, IL10RA, IL22, IL33R, IL3RA, IL6, IMPACT, INPP1, IPO4, IRF1, ISOC2, ITGB1, ITGB5, ITGB8, ITPRIPL2, JDP2, JUNB, KCNJ11, KCNN4, KCNQ5, KCNT1, KCTD1, KIAA0930, KIAA1671, KIRREL2, KLF5, KLHDC7B, KLHL13, KLHL15, KLHL24, KLHL3, KLRG1, KREMEN1, KTI12, L1CAM, LAMB2, LAMB3, LAT2, LCLAT1, LCMT2, LDHA, LENG9, LGMN, LGR6, LILRB2, LNX1, LPP, LRFN1, LRP8, LRPPRC, LRRC45, LRRC56, LRTM3, LYRM4, MACIR, MAD1L1, MAF, MAGEF1, MAGI2, MAMDC4, MAP10, MAP1A, MAP1LC3B2, MARCHF3, MARVELD1, MATN1, MCAM, MCEMP1, MCM2, ME1, ME3, MEIS3, METAP1D, METTL27, MFHAS1, MINAR1, MITF, MMP1, MMP19, MNDA, MOB3B, MOCS1, MOK, MPDU1, MRAP, MREG, MRPL12, MRPL15, MRPL3, MRPL39, MRPS35, MS4A14, MST1R, MUC5B, MUC6, MXD3, MXI1, MYBL1, MYBPC3, MYDGF, MYLK, NAA20, NANOS1, NAT10, NCR3, NDC1, NDC80, NEDD4L, NEFH, NEXN, NFAM1, NFIX, NFKBIE, NIP7, NIPAL1, NIPAL2, NIPSNAP3A, NKD2, NKG7, NOL6, NRIP1, NSDHL, NTN4, NUDT8, NWD1, NXN, NXT2, OCM, ODC1, OLR1, OR10G2, ORAI3, OSBPL7, OSMR, P2RX1, P2RX7, P2RY8, PABPC1, PACSIN1, PAK3, PANK1, PAPLN, PATL2, PCBP1, PCOLCE, PDE4A, PDGFB, PEX10, PFKFB3, PHACTR1, PHEX, PHYH, PIGW, PINLYP, PLAAT3, PLAC8, PLAU, PLCE1, PLCG2, PLEK2, PLEKHG4, PLGLB2, PLK3, PLOD1, PLPPR3, PNMA3, PNPLA7, POLR2K, POMC, POTEE, PPAN, PPBP, PPFIA4, PRKAR1B, PRKN, PRMT6, PROK2, PRR22, PRR29, PRRG4, PRRT1, PSMB2, PSMD1, PTCH1, PTGDR, PTGS2, PTPMT1, PTRH2, PUS1, PXDC1, PYROXD2, QPRT, QTRT2, RAB27B, RAB32, RAB34, RAB3IL1, RAB44, RAPGEF3, RAPH1, RBM8A, RBPJ, RCL1, REEP4, RFESD, RGS2, RGS9, RHBDD1, RHD, RHOU, RIPK4, RND1, RNF144B, RNF207, RNF43, RNGTT, RNH1, ROBO3, RPL26L1, RPP40, RRS1, RTP4, RUNX2, RXFP4, S1PR1, SCFD2, SEC61B, SEMA6C, SEPTIN9, SERINC2, SERPINA1, SETMAR, SEZ6L2, SGCE, SGSM1, SH2D1B, SH3BP2, SHB, SHD, SIGIRR, SIK1, SIRPB1, SLC16A11, SLC25A42, SLC26A11, SLC31A1, SLC35D2, SLC37A2, SLC49A3, SLC52A1, SLC5A6, SLC9A9, SMAD5, SMAD9, SMARCA1, SMIM35, SMOX, SNX8, SOCS6, SORD, SOX8, SPACA6, SPATA24, SPDYE3, SPEF2, SPINK1, SPP1, SPRED1, SPRY2, SPTB, SPTSSA, SRGAP1, SRGAP3, ST3GAL6, STAP2, STIMATE-MUSTN1, STING1, STOML2, SULT2B1, SUSD4, SYNJ2, SYNPO, SYP, TACR2, TAF4B, TAMALIN, TBX21, TDRD6, TEX14, TFAP2E, TGFBR3, THBS1, THEM6, THOC6, TIMM13, TIMM21, TIMM23, TIMM8B, TJP3, TK2, TLCD3A, TLE1, TLR4, TMA16, TMED1, TMEM117, TMEM139, TMEM143, TMEM163, TMEM176A, TMEM176B, TMEM238, TMEM269, TMEM38A, TMEM86A, TMPRSS3, TNFAIP6, TNFSF11, TNFSF12, TNIP2, TOE1, TOMM22, TOMM40, TOMM40L, TOP2A, TP53INP2, TPCN2, TPI1, TRAF1, TRIM36, TRIM7, TRIM73, TRIP6, TRPC3, TRUB1, TSPAN32, TSPAN33, TSPYL5, TTC16, TTC4, TTYH2, TUB, TUBB2A, TUFM, TXNDC17, TYSND1, TYW3, UBASH3A, UBB, UBTD2, UNC5CL, UXS1, VAMP2, VMO1, VPS9D1, VRK2, WDR17, WEE1, WNT10B, YAP1, YIF1A, ZBTB9, ZC3HAV1L, ZCCHC18, ZFP36L1, ZMIZ1, ZNF189, ZNF229, ZNF239, ZNF268, ZNF33B, ZNF37A, ZNF385A, ZNF469, ZNF470, ZNF485, ZNF629, ZNF667, ZNF749, ZNF821, ZNF831, ZNF844, ZNHIT6, ZSCAN9
Column: 41467_2024_54605_MOESM3_ESM.xlsx-Tabelle1-TT_CD154_vs_unstim_unique_DEGs

Genes (629): ABCA10, ACKR4, ACOXL, ACRBP, ACTR3C, ADAM23, ADCY3, ADGRB2, ADORA2B, AFAP1L2, AGPAT1, AIRE, AKR7A3, ALDH1L2, ALOX12, ALOX5, ALPK2, ANKMY1, ANKRD22, ANKRD34A, ANKRD39, ANO8, ANPEP, AP3M2, APC2, APOL4, ARC, ARHGAP22, ARHGAP45, ARHGEF10, ARHGEF10L, ARRB2, ASB13, ASB2, ASCL2, ASNS, ASTL, ATG9B, ATP5MC1, ATP6V0E2, ATP8B3, ATP8B4, B3GAT1, B3GNT7, B4GALT6, BAIAP2L2, BATF, BCL2, BCL7A, BCL9L, BEX3, BHLHA15, BHLHE41, BICRAL, BIN1, BLNK, BMAL2, BORCS6, BTBD2, BTN3A1, C1QBP, C1S, C5, C5AR1, CACNA1C, CACNA2D2, CAPN3, CAPS2, CARMIL3, CBFA2T3, CBLN3, CCDC136, CCDC141, CCDC183, CCDC30, CCDC78, CCDC9B, CCL2, CCR9, CCT5, CD248, CD276, CD300A, CD300C, CD300E, CD300LF, CD302, CD33, CD36, CD58, CD72, CD82, CD86, CDC42EP4, CDCA7, CDCP1, CDH26, CDHR2, CDHR3, CDKL2, CDT1, CEP128, CES1, CFAP54, CHAC1, CHDH, CHKA, CHML, CIITA, CLDND2, CLEC11A, CLEC4E, CLMP, CNTF, CNTNAP1, COBLL1, COL4A4, COL9A2, COLQ, COMMD1, CPD, CPNE5, CPNE7, CPT1C, CPTP, CREB5, CSNK1G3, CST3, CTBP2, CTNNAL1, CTNNBIP1, CUEDC1, CX3CR1, CXCL5, CXCR5, CXCR6, CYP1A1, CYP2E1, CYP4F22, CYRIA, DACT1, DCUN1D5, DDIAS, DENND10, DGAT2, DGCR6L, DGLUCY, DIO1, DNAH8, DNAJB13, DNMT3B, DOT1L, DPP3, DPPA4, DPYSL2, DUSP7, DYNLT2B, DYSF, E2F1, E2F2, EBF1, EBF4, ECE1, EDA, EDAR, EDARADD, EEF1E1, EFHC2, EIF3J, EIF4E, EML6, EMP1, ENDOG, EPAS1, EPHX1, EPHX2, EPS8L2, ETS2, F3, F8, FAM13A, FAM20C, FAM229A, FAM3C, FAM89B, FAS, FBP1, FCAR, FCER1G, FCER2, FCGR2B, FCGR2C, FCGR3A, FCN1, FGD6, FGF17, FGFBP2, FILIP1L, FITM1, FLI1, FN3K, FNDC3B, FOXO4, FRAT2, FRMD4A, FRMPD3, FUT7, FZD1, G0S2, GABARAP, GABPB1, GALNT5, GAMT, GAS2L3, GAS6, GCK, GCM1, GCNT4, GFI1, GFPT2, GIMAP6, GK3, GLA, GLB1L2, GLT8D2, GNB4, GNL2, GNLY, GPR150, GPR84, GRHL1, GSN, GSTK1, GTF2H3, GZMH, H1-10, H1-3, H2AC12, H2BC10, H2BC5, H2BC8, H3C11, H3C13, H4C14, H4C2, HAGHL, HAP1, HARBI1, HBEGF, HCAR3, HCFC1R1, HCN2, HEATR9, HECW2, HEXD, HK3, HKDC1, HMOX1, HNMT, HPX, HS3ST3B1, HSD11B1L, HSF5, HSPA12A, HSPA1L, IDO1, IFI44, IFITM1, IGSF9B, IL10, IL1RN, IL22, IL4, IL5RA, IMPA2, IQCN, IQSEC2, IRS2, ISG20, ITGB5, ITIH4, JUP, KALRN, KATNBL1, KCNH2, KCNJ11, KCTD3, KDELR3, KIF3C, KIFC2, KIRREL2, KLHL13, KLHL21, KLRC3, KREMEN1, LAMB2, LAMC1, LARGE2, LAT, LGALS3BP, LGR6, LILRA1, LILRA2, LILRA6, LILRB3, LINGO3, LMNB2, LMO4, LPAR5, LRCH4, LRRC46, LRRC70, LRTM3, LSMEM1, LTBR, LYST, MACIR, MAF, MAGOH, MAGOHB, MAMSTR, MAPK6, MAPT, MARCHF2, MARCHF3, MBOAT4, MDK, ME1, MEF2C, MEI1, MEIS3, MELTF, METRN, METTL27, MGLL, MINDY1, MMP14, MMP28, MMP9, MNDA, MOK, MPPED2, MPST, MRPL1, MRPL10, MS4A14, MSC, MSMO1, MTHFD2L, MVB12B, MXD3, MYBL1, MYBPC3, N4BP3, NADSYN1, NCF4, NDUFB10, NDUFV2, NECAB1, NEDD4L, NEK10, NETO2, NEXN, NFAM1, NFKBIZ, NHP2, NIPAL1, NKD2, NKG7, NLRC4, NMUR1, NPDC1, NPEPL1, NPM2, NTN4, NTN5, NUAK1, NUDCD1, NUP35, NXN, OLR1, ORAI3, ORC6, OSBPL7, OSM, OTOF, P2RX1, P3H4, P4HA1, P4HTM, PACSIN1, PACSIN3, PAK3, PAPLN, PAQR4, PATL2, PAX5, PBX1, PBX4, PCDH9, PCOLCE, PCSK4, PDCD2L, PEG10, PERP, PEX6, PFKFB2, PGLS, PGP, PHLPP1, PIANP, PID1, PIGQ, PINK1, PLAU, PLBD1, PLGLB1, PLPP2, PLTP, PLXNB2, PMP22, PNMA3, PNPLA3, POLR1C, POLR1G, PPIAP40, PPP1R13L, PPP1R16B, PPP3CA, PPP4R4, PROK2, PRR11, PRR29, PRRT2, PRSS23, PSRC1, PTGDR, PTGS1, PYCARD, PYGL, QPCT, QPRT, QRICH2, RAB21, RAB27B, RAB37, RAB3IL1, RAB40B, RAC3, RAPGEF3, RASL10B, RBM34, RBM8A, RCN1, REM2, RGL2, RGS9, RHBDD2, RHBDL1, RHD, RHOU, RIMBP3, RIPK3, RNF144B, RNF175, RNF215, RPL26L1, RPP40, RPS10, RRP12, S100A9, S100P, S1PR5, SAMD3, SCARF1, SCFD2, SCRN2, SEC61G, SELP, SEMA3C, SEMA6B, SERPINB2, SERPIND1, SETD9, SGF29, SH3D19, SH3TC1, SIAH2, SIGLEC10, SIRPB1, SKIL, SLAMF7, SLC11A1, SLC12A7, SLC12A8, SLC14A1, SLC22A4, SLC25A42, SLC2A4RG, SLC35D2, SLC35F2, SLC37A2, SLC49A3, SLC4A10, SLC67A1, SLC6A6, SLC6A9, SLC8A1, SLC9A9, SLC9B2, SLFN14, SLIT1, SMIM10L2A, SMN2, SNAPC1, SNRPE, SNTB1, SNX15, SORT1, SPATA24, SPDYE3, SPEF2, SPNS2, SPON2, SPP1, SPR, SPRY2, SQLE, SRC, SSH3, SSTR2, ST14, ST6GALNAC2, STAP2, STAT1, STIMATE-MUSTN1, STK38, SUFU, SULF2, SUSD4, SUV39H2, SYNCRIP, SYNE2, SYNPO, TADA3, TAMALIN, TBX21, TBX6, TCEA2, TEX14, TEX264, THAP11, THAP8, THEM4, THOC1, THRA, TIGD5, TIPE2, TLE1, TLR2, TM6SF1, TMEM121, TMEM132A, TMEM150B, TMEM160, TMEM169, TMEM44, TMEM51, TMEM97, TMIGD2, TMPRSS3, TNFAIP6, TNFAIP8, TNFSF11, TNFSF4, TNS1, TOMM20L, TOMM34, TPRN, TRIB3, TRIM3, TRIM46, TRIM7, TRIM73, TRIP10, TRPC3, TRPV1, TRPV6, TSACC, TSPAN13, TSPO2, TSSK6, TTC4, TTLL1, TUBA1B, TUBA4B, TXLNB, TXNRD1, TYRO3, UACA, UBLCP1, ULBP2, UNC5CL, VBP1, VCAN, VMO1, VRK2, WDR17, WDR54, WNT10B, WNT2B, YY2, ZBTB4, ZBTB42, ZBTB46, ZBTB47, ZCCHC18, ZNF280C, ZNF300, ZNF33B, ZNF358, ZNF410, ZNF467, ZNF575, ZNF677, ZNF683, ZNF763, ZNF792, ZNF821
Column: 41467_2024_54605_MOESM3_ESM.xlsx-Tabelle1-TT_CD154_vs_TT_CD154-_unique_DEGs

Genes (20): CMPK2, CSF1, EPSTI1, GBP4, GMPR, IFI27, IFI44L, IFIT3, IFITM1, IFITM3, IL15, IRF1, IRF9, ISG15, LAMP3, MX1, OAS1, PLSCR1, RSAD2, USP18
Column: 41467_2024_54605_MOESM9_ESM.xlsx-Fig_6D-MV_CD154-_IFNalpha

Genes (20): CMPK2, EIF2AK2, EPSTI1, GBP2, GBP4, HELZ2, IFI35, IFI44, IFI44L, IFIT2, IFIT3, IRF1, IRF9, LAMP3, LGALS3BP, PARP14, PARP9, RSAD2, SAMD9L, USP18
Column: 41467_2024_54605_MOESM9_ESM.xlsx-Fig_6D-MV_CD154__IFNalpha

Genes (21): AUTS2, CCL7, CFH, CMPK2, EPSTI1, GBP6, HLA-G, IFI27, IFI44L, IFIT3, IFITM3, ISG15, KLRK1, NFKBIA, OAS3, P2RY14, RSAD2, SECTM1, SERPING1, STAT1, XCL1
Column: 41467_2024_54605_MOESM9_ESM.xlsx-Fig_6D-MV_CD154-_IFNgamma

Genes (20): APOL6, CD38, CFH, CMPK2, CXCL9, EPSTI1, GBP4, GBP6, IFI44L, IFIT2, IFIT3, IRF1, IRF9, LGALS3BP, OAS3, RSAD2, SERPING1, STAT1, USP18, XAF1
Column: 41467_2024_54605_MOESM9_ESM.xlsx-Fig_6D-MV_CD154__IFNgamma

Genes (20): BATF2, CMPK2, CSF1, EIF2AK2, EPSTI1, IFI27, IFI30, IFI44, IFI44L, IFIT3, IFITM1, IFITM2, IFITM3, IRF1, ISG15, LAMP3, MX1, OAS1, RSAD2, USP18
Column: 41467_2024_54605_MOESM9_ESM.xlsx-Fig_S9-TT_CD154-_IFNalpha

Genes (20): BATF2, CCRL2, CMPK2, CXCL10, EPSTI1, GBP4, IFI35, IFI44L, IFIT3, IL15, IRF1, IRF9, LGALS3BP, PARP9, PSME2, RSAD2, RTP4, SAMD9L, TRIM21, USP18
Column: 41467_2024_54605_MOESM9_ESM.xlsx-Fig_S9-TT_CD154__IFNalpha

Genes (20): AUTS2, BATF2, CD40, CFH, CMPK2, CXCL9, EPSTI1, GBP6, HLA-G, IDO1, IFI44L, IFIT3, IFITM3, IRF1, ISG15, NFKBIA, OAS3, RSAD2, USP18, XCL1
Column: 41467_2024_54605_MOESM9_ESM.xlsx-Fig_S9-TT_CD154-_IFNgamma

Genes (23): APOL6, BATF2, C1R, CD38, CFH, CMKLR1, CMPK2, CXCL10, CXCL9, EPSTI1, GBP4, GBP6, IDO1, IFI35, IFI44L, IFIT3, IRF1, LGALS3BP, OAS3, RTP4, SERPING1, STAT1, XAF1
Column: 41467_2024_54605_MOESM9_ESM.xlsx-Fig_S9-TT_CD154__IFNgamma

Paper: PMC11589758
